Paper: PMC12749682
Source: Rummagene, which extracts columns of genes from supplementary tables. Genes are given as human symbols even where the study used another organism, and not in the table's order.

Column: 41598_2025_28296_MOESM2_ESM.xlsx-Sheet1-Table_S3_Intersection_genes_of_high-correlation_genes_of_TLS-related_genes_and_CAF-related_genes_in_four_databases
Genes (1018): AAK1, ABI2, ABR, ACAP1, ACAP2, ACOT9, ACTA2, ACTB, ACTR3, ACVR2A, ACVRL1, ADAM17, ADAMTS1, ADAMTS7, ADAP2, ADCY3, ADCY7, ADD1, ADNP, ADO, ADPGK, ADPRH, AFAP1, AFF1, AFTPH, AGAP2, AGK, AIF1, AKAP13, AMPD3, ANGEL2, ANKFY1, ANKRD12, ANKRD17, ANKRD28, ANKRD49, ANTXR1, AOAH, AP1G1, AP1S2, AP3M2, AP4E1, APBB2, APLNR, APOBEC3C, APOBEC3G, APOBR, APPBP2, AQR, ARF6, ARFIP1, ARHGAP25, ARHGAP5, ARHGDIB, ARHGEF15, ARHGEF6, ARID1A, ARID5B, ARK2N, ARL4C, ARL6IP5, ARMC8, ARPC2, ARPP19, ASPN, ATF7IP, ATG16L1, ATG7, ATP2A3, ATP2C1, ATP6V0A2, ATP6V1B2, ATP7A, ATXN2, AXL, AZI2, B4GALT5, BAG5, BATF3, BBS7, BCAT1, BCL10, BCL11B, BCL2, BCLAF1, BHLHE41, BIN2, BLTP1, BMP2K, BMPR2, BNC2, BNIP2, BRAP, BRPF1, BTBD7, BTK, BTN2A1, BTRC, C1QA, C1QB, C1orf54, C3AR1, CACNA1C, CALCRL, CALHM2, CAP1, CAPG, CAPRIN1, CAPZA1, CAPZB, CASP1, CASP10, CASP4, CAV1, CBFB, CBL, CBLB, CCDC102B, CCDC6, CCDC82, CCL2, CCL5, CCL8, CCNG2, CCNI, CCNK, CCNT2, CCP110, CCR1, CCR5, CCR7, CD163, CD180, CD2, CD200, CD226, CD247, CD27, CD28, CD2AP, CD300A, CD33, CD34, CD37, CD3D, CD3E, CD3G, CD4, CD40LG, CD48, CD5, CD52, CD53, CD6, CD69, CD72, CD79B, CD80, CD83, CD84, CD86, CD8A, CD93, CD96, CDC42EP3, CDH5, CDK17, CDKN2D, CELF1, CELF2, CGGBP1, CHD3, CHD8, CHD9, CHORDC1, CHST11, CHST2, CHSY1, CIAO1, CILP, CLASP1, CLASP2, CLEC10A, CLEC1A, CLEC2B, CLEC2D, CLEC4A, CLEC7A, CLIC4, CLK3, CLK4, CMKLR1, CNN1, CNN2, CNOT6, CNOT8, COL15A1, COL4A1, COL4A2, COL6A2, COL6A3, CORO1A, CORO1C, COTL1, CR1, CREB1, CRLF3, CRTAM, CSF1R, CSF2RB, CSGALNACT2, CSK, CSNK1G1, CSRNP2, CST7, CTCF, CTSW, CUL3, CXCR4, CXCR5, CXCR6, CYB5R4, CYBB, CYBRD1, CYFIP1, CYLD, CYSLTR1, CYTH3, CYTH4, CYTIP, DACT1, DAPP1, DCAF17, DCHS1, DCN, DCP1A, DCP2, DDX17, DDX21, DDX3X, DDX42, DDX46, DDX6, DEF6, DENND1C, DENND2D, DENND3, DENND4C, DENND5A, DGKA, DHX35, DICER1, DLG1, DLGAP4, DNAJB14, DNAJB6, DNAJC10, DNAJC13, DNM1L, DNM2, DOCK10, DOCK2, DOK1, DOK2, DOK3, DPEP2, DPYSL3, DRAM1, DSE, DUSP11, DVL3, DYNC1LI2, DYRK1A, EBI3, EDNRA, EFNB2, EGR2, EHD1, EIF2AK2, EIF4ENIF1, EIF4G3, ELF1, ELF4, ELK3, ELK4, ELMO2, EMILIN2, EMP3, ENTPD1, EP300, EPB41L3, EPHA3, EPHA4, EPM2AIP1, EPS15, ERCC6, ERG, ETAA1, ETS1, ETV6, EVI2A, EVI2B, EWSR1, EXD2, EXOC1, EXOSC10, EYA3, F2R, FAM111A, FAM120A, FAM13B, FANCF, FAP, FBN1, FBXO11, FBXO28, FBXO34, FCGR1A, FCGR2A, FCHSD2, FERRY3, FEZ1, FGL2, FGR, FHOD1, FKBP15, FLI1, FLII, FLNA, FMNL1, FNBP1, FNBP4, FOLR2, FOSL1, FOXF1, FOXJ2, FOXJ3, FPR1, FPR3, FRYL, FUT8, FXYD6, G3BP2, GABPB1, GAPVD1, GCC2, GEM, GGNBP2, GIGYF2, GIMAP4, GIMAP6, GIT2, GJA4, GLT8D2, GMEB1, GMFG, GNA13, GNA15, GNAI2, GNL3L, GNPTAB, GOSR1, GPATCH2, GPBP1L1, GPD2, GPR132, GPR173, GPR18, GPR183, GPR4, GPR65, GPR68, GPR85, GPSM3, GRAP, GRK5, GSK3B, GTF3C3, GYPC, GZMA, GZMK, GZMM, HBEGF, HCK, HCLS1, HEATR6, HECA, HEG1, HELZ, HERC4, HEYL, HIC1, HIF1A, HIPK1, HIPK3, HIVEP2, HK1, HLA-DOA, HLA-DQA1, HLA-DQB2, HMGN4, HNRNPA2B1, HNRNPA3, HNRNPD, HNRNPH1, HNRNPH3, HNRNPU, HOXB2, HPSE, HSPG2, ICOS, ID4, IFI16, IFNGR2, IGFBP7, IGSF6, IKZF1, IL10RA, IL12RB1, IL16, IL17RA, IL1R1, IL21R, IL2RB, IL7R, ILK, INO80D, INPP5D, INTS9, IPCEF1, IQCK, IQGAP1, IRAK4, IRF8, ITGA4, ITGB2, ITGB7, ITK, ITPKB, ITSN2, JAK2, JAK3, JAM2, KBTBD2, KCMF1, KCNA3, KCNMB1, KCNN3, KCTD12, KDM3A, KDM3B, KDM5A, KIF3A, KLF2, KLF7, KLF8, KLRB1, KPNA4, KRAS, LAIR1, LAMA4, LAPTM5, LARP4B, LAX1, LBH, LCK, LCP1, LCP2, LDB2, LGMN, LHFPL2, LILRB1, LILRB4, LIMD2, LIMK1, LMO2, LPAR6, LPP, LPXN, LRRC32, LRRC8B, LRRFIP1, LRRK1, LST1, LTA, LTBP2, LUM, LUZP1, LXN, LY75, LY86, LY9, LYL1, LZTS1, M6PR, MACF1, MAN2B1, MANBA, MAP1A, MAP1B, MAP3K2, MAP3K3, MAP3K4, MAP4K5, MAP7D1, MAPK1IP1L, MAX, MBNL1, MED13L, MED17, MED23, MEF2A, MEF2C, METTL8, MEX3C, MFAP4, MFGE8, MFN1, MFSD1, MGA, MGP, MIOS, MIS18BP1, MITF, MMP2, MMRN2, MNDA, MOXD1, MRFAP1L1, MS4A1, MS4A4A, MS4A6A, MSL1, MSL2, MSL3, MSN, MSR1, MTA2, MTF1, MTHFD2, MTMR2, MTMR9, MYCBP2, MYCT1, MYNN, MYO1F, MYO5A, MYO9B, MYOF, N4BP1, N4BP2L2, NAA16, NAA35, NAB1, NAGK, NAPG, NAT10, NBL1, NCBP1, NCF1, NCKAP1L, NCOA1, NCOA6, NCR3, NECAP1, NECAP2, NEK9, NF1, NFKB1, NGFR, NIPBL, NKRF, NLRP3, NOD1, NOLC1, NOTCH3, NOVA2, NPAT, NPC2, NR2C2, NR2F2, NRIP1, NRIP2, NSD1, NT5C2, NUP160, NUP50, NUP98, OGFRL1, OLFML2A, OLFML3, ORC4, OSM, OSTF1, OTUD4, OXSR1, P2RX1, P2RY13, PAFAH1B2, PAK1, PAK2, PAMR1, PAPOLG, PAPSS1, PBRM1, PCDH12, PCDH17, PCF11, PCYT1A, PDCD1LG2, PDCD6IP, PDE1A, PDE4B, PDE6G, PDE8A, PDGFRB, PEA15, PEAK1, PECAM1, PFN1, PGF, PHC3, PHF21A, PHLDB1, PHTF1, PHTF2, PIAS1, PICALM, PIGB, PIGF, PIK3C2A, PIK3CA, PIK3CD, PIK3R5, PIKFYVE, PILRA, PIP4K2A, PIP4K2B, PIP5K1A, PKN2, PLA2G2D, PLAU, PLAUR, PLCB2, PLEK, PLEKHA1, PLEKHB2, PLEKHM2, PLEKHO1, PLEKHO2, PLSCR1, PLXDC1, PLXND1, PML, PMP22, PNRC2, PODXL, POLR2A, POU2F1, PPIG, PPME1, PPP1R12A, PPP1R16B, PPP1R3D, PPP2CA, PPP2R3C, PPP2R5E, PPP3CA, PPP3CB, PPP3R1, PPP6C, PPT1, PRDM1, PRDM4, PRF1, PRKCB, PRKCH, PRKCI, PRKCQ, PRKD2, PRKD3, PRKG1, PRKRA, PRMT2, PRNP, PRR14L, PSAP, PSME4, PSTPIP1, PTAFR, PTGER4, PTGIR, PTPN1, PTPN12, PTPN2, PTPN22, PTPN4, PTPN6, PTPN7, PTPRC, PTPRO, PUM1, PUM2, PURA, PWWP2A, PXN, PYHIN1, PYROXD1, QRICH1, QSER1, RAB21, RAB28, RAB30, RAB31, RAB35, RAB3GAP1, RAB5A, RAB8B, RABGAP1, RAC2, RALB, RALGAPB, RANBP2, RAP2B, RASA1, RASA2, RASGRP1, RASL12, RASSF2, RBM25, RBM26, RBM41, RBM7, RBMS2, RBPJ, RC3H1, RCAN2, RCBTB2, RCHY1, RCOR1, RFX7, RGS1, RGS10, RGS19, RGS5, RHOG, RHOH, RHOQ, RHOT1, RINT1, RIT1, RLF, RNASE6, RNF111, RNF13, RNF38, RNF4, RPAP2, RPE, RPS6KB1, RSBN1, RSF1, RSRC2, RUFY2, RUNX1T1, RUNX2, RUNX3, RYK, S100A11, S100A4, S1PR4, SACM1L, SAMSN1, SAP130, SART3, SASH1, SASH3, SBNO1, SCAF11, SCAF8, SDC3, SEC14L1, SEC23IP, SELL, SELPLG, SENP6, SERTAD2, SETD2, SETD5, SETX, SF3B1, SFXN3, SH2B3, SH2D1A, SH2D3C, SH3BGRL, SH3BGRL3, SH3BP5, SH3GLB1, SHOC2, SIGLEC7, SIGLEC9, SIKE1, SKIL, SLA, SLAMF1, SLAMF7, SLAMF8, SLC12A6, SLC1A3, SLC7A8, SLC8A1, SLC9A1, SLTM, SMAD2, SMAD3, SMC4, SMCHD1, SMG6, SMG7, SMNDC1, SMURF2, SNAP23, SNAPC3, SNTB2, SNX19, SOCS3, SON, SOS1, SOS2, SOX17, SP1, SPARC, SPI1, SPIN1, SPN, SPOCK2, SPRY1, SPTLC2, SRGN, SRPK2, SRPX, SRRM1, SRSF10, SRSF3, SRSF6, SS18, ST3GAL5, ST7L, ST8SIA4, STAM2, STK10, STK17B, STK38, STK38L, STK4, STRN, STRN3, STX11, STX12, STX17, STX6, STX7, STXBP3, SUPT7L, SWAP70, SYK, SYNJ1, SYNRG, SYT11, TAF4, TAOK1, TASL, TBC1D15, TBK1, TBL1XR1, TBXAS1, TCF4, TCP11L1, TDG, TEK, TFCP2, TFEC, TFPI2, TGFB1I1, TGFB3, TGFBR2, THBS2, THRAP3, THUMPD1, THY1, TIAL1, TIE1, TIMP2, TJP1, TLE4, TLK1, TLK2, TLN1, TLR2, TLR7, TLR8, TM6SF1, TMEM131, TMEM165, TMEM204, TMEM39A, TMEM43, TMEM51, TMSB4X, TNFAIP8, TNFSF13, TNKS2, TNRC6B, TOP1, TP53I11, TPM4, TPPP3, TRA2A, TRA2B, TRAF3IP3, TRAF6, TRAPPC8, TRIM22, TRIM33, TRIP12, TTBK2, TTLL5, TUBB6, TUG1, TULP3, TYROBP, U2SURP, UBA3, UBA6, UBASH3A, UBE2E1, UBE3A, UBE4A, UBP1, UBXN4, UCP2, UNC5B, UNC5C, USP24, USP25, USP3, USP33, USP34, USP48, USP7, USPL1, UTP3, VASH1, VAV1, VCL, VEGFC, VEZT, VGLL4, VIM, VOPP1, VPS11, VPS13C, VPS37B, VRK2, VSIG4, WAS, WDFY3, WDR1, WDR11, WDR26, WDR47, WDR48, WDR5B, WIPF1, WWC3, XPNPEP1, XPO1, YEATS2, YOD1, YTHDC1, YTHDF2, ZBED5, ZBTB1, ZBTB11, ZBTB32, ZBTB39, ZBTB44, ZBTB5, ZBTB6, ZC3H7A, ZDHHC17, ZEB2, ZFPM2, ZFYVE16, ZFYVE21, ZMYM1, ZMYM4, ZMYM6, ZNF12, ZNF140, ZNF143, ZNF146, ZNF154, ZNF207, ZNF24, ZNF267, ZNF350, ZNF41, ZNF532, ZNF557, ZNF562, ZNF609, ZNF639, ZNF654, ZNF81, ZNHIT6, ZZZ3

Column: 41598_2025_28296_MOESM9_ESM.xlsx-Sheet1-Table_S5_The_genes_significantly_affect_patients_survival_in_univariate_analysis
Genes (301): ACAN, ACKR5, ACTL8, ADRA1A, AGR2, AKR1B10, AKR1B15, ALX1, ANKRD33, ANLN, AP1M2, APLN, AQP10, ARHGEF39, ASPM, AURKB, B4GALNT1, BIRC5, BPIFA2, BRDT, BRINP3, BRSK2, BUB1, BUB1B, C12orf56, C5orf46, C5orf58, CABYR, CARD18, CASKIN1, CCNA2, CCNB1, CCNB2, CCNE1, CCR3, CD5L, CDC20, CDC25C, CDC45, CDC6, CDCA2, CDCA3, CDCA5, CDCA7, CDCA8, CDH10, CDH17, CDK1, CDKN2A, CDKN3, CDT1, CDX2, CELSR3, CENPA, CENPE, CENPF, CENPI, CENPM, CEP55, CERS1, CHGA, CKAP2L, CLEC2L, CNTNAP4, COL24A1, COLEC10, CREG2, CRHBP, CRISP2, CSAG1, CSMD1, CSMD2, CT55, CT83, CTAG2, CTHRC1, CTSV, CYP19A1, DCAF12L2, DCAF8L1, DEPDC1, DEPDC1B, DIAPH3, DLGAP5, DLX5, DLX6, DRGX, DRP2, DTL, DUSP9, E2F1, E2F7, E2F8, EGF, EGFL6, EME1, EPS8L3, ERCC6L, ERICH4, ETV4, EXO1, EZHIP, FABP6, FAM133A, FAM178B, FATE1, FBXO43, FBXW10, FBXW10B, FCN3, FIBCD1, FLNC, FOXM1, GABRA2, GABRA3, GABRQ, GABRR3, GAD1, GAGE1, GAGE2A, GAST, GCNT3, GLB1L3, GLDN, GLP1R, GNAZ, GNG4, GNGT1, GPR158, GSDMC, GTSE1, GUCY2C, HAVCR1, HJURP, HMGA2, HMMR, HOXA11, HOXB8, HOXC6, HOXC8, HOXC9, HOXD10, HOXD13, HOXD9, HTR1D, HTR3A, IGF2BP3, IQGAP3, ISL2, ISM2, KCNC1, KCNE5, KCNF1, KIF14, KIF15, KIF18A, KIF18B, KIF20A, KIF23, KIF2C, KIF4A, KIFC1, KISS1R, KRT12, KRT20, LIN28B, LIX1, LY6H, MAGEA10, MAGEA12, MAGEA3, MAGEA4, MAGEA6, MAGEA8, MAGEB1, MAGEB2, MAGEB6, MAGEC2, MATN3, MCIDAS, MCM10, MDK, MELK, MEP1A, MESP2, MKI67, MKRN3, MMP12, MT3, MTFR2, MYBL2, MYCN, MYO18B, NAA11, NCAPG, NDC80, NEIL3, NEK2, NKX3-2, NQO1, NR0B1, NRCAM, NUF2, NXPH4, OR56A3, OR8G5, OTX1, PAEP, PAGE1, PAGE2, PAX6, PBK, PHEX, PIMREG, PITX1, PITX2, PKMYT1, PLK1, PNCK, PNMA3, POU3F2, PPP2R2C, PRAME, PRC1, PRDM9, PTF1A, PTTG1, PZP, RAB3B, RAD54L, RBP2, RDM1, REEP2, RFPL4B, RHOXF2, RHOXF2B, RPL10L, RRM2, RUMY3, RUMY4, S100P, SAGE1, SEPTIN14, SEPTIN3, SFN, SGO1, SHCBP1, SIX1, SKA1, SKA3, SLC22A6, SLC2A5, SLC30A3, SLC34A3, SLC6A15, SLC7A11, SLCO6A1, SMC1B, SMIM45, SOHLH2, SOX11, SOX2, SPATA31D1, SPC24, SPC25, SPINK4, SPP1, SSUH2, STRIT1, SULT1C2, TDRD5, TEX13C, TFDP3, TGIF2LX, TICRR, TINAG, TLX2, TNNT1, TOP2A, TRIM16, TRIM54, TRIP13, TROAP, TTC39A, TTK, TUBA3C, UBE2C, UBE2T, UCHL1, UCN2, UGT1A10, UGT1A8, UHRF1, VCX, VCX3A, VIPR1, VSIG1, XKR3, ZIC2, ZIC5, ZNF723

Column: 41598_2025_28296_MOESM10_ESM.xlsx-mutation_difference_compared_be-Unnamed_1
Genes (619): ABCA1, ABCA12, ABCA13, ABCA3, ABCA4, ABCB5, ABCC8, ACACB, ACVR2A, ADAM12, ADAMTS12, ADAMTS13, ADAMTS19, ADAMTS2, ADAMTS20, ADAMTS9, ADAMTSL1, ADAMTSL3, ADCY2, ADCY8, ADGRG4, ADGRL3, ADGRL4, ADGRV1, AEBP1, AFF2, AHCTF1, AHNAK, AHNAK2, AKAP6, AKNA, ALB, ALMS1, AMPH, ANK1, ANK2, ANKHD1-EIF4EBP3, ANKRD11, ANKRD12, ANKRD30A, ANO4, ANO9, AP3D1, APC, APOB, ARFGEF1, ARHGAP31, ARHGEF10L, ARHGEF15, ARID1A, ARID1B, ARID2, ARID5B, ASH1L, ASPM, ASTN1, ASXL3, ATAD2, ATG2B, ATM, ATP10D, ATP1A2, ATP2B2, ATP8A1, ATP8A2, ATP8B2, ATR, ATRNL1, AXIN1, BAP1, BAZ2B, BEND3, BIRC6, BLTP1, BMPER, BPTF, BRD7, BRINP3, BSN, C2CD3, C3, CACNA1A, CACNA1B, CACNA1E, CACNA1H, CACNA1S, CACNA2D1, CADPS, CAND1, CARD11, CCDC178, CCDC60, CCDC80, CCT3, CDH11, CDH18, CDH23, CDH7, CDH9, CDHR2, CDKN2A, CELSR1, CELSR2, CELSR3, CEMIP, CENPF, CEP250, CEP290, CEP350, CFAP47, CFAP54, CFAP61, CHD5, CHD9, CHL1, CHPF, CHST3, CHSY3, CLASP2, CLSTN2, CLTC, CMYA5, CNGA3, CNOT1, CNTN1, CNTN2, CNTN5, CNTNAP2, COBLL1, COL11A1, COL11A2, COL12A1, COL16A1, COL18A1, COL19A1, COL22A1, COL27A1, COL3A1, COL4A5, COL5A1, COL5A3, COL6A3, COL6A6, COL7A1, COL9A1, COL9A2, COPA, CPAMD8, CPS1, CR1, CR2, CRYBG1, CSMD1, CSMD2, CSMD3, CSPG4, CTNNA2, CTNNB1, CTTNBP2, CUBN, CUL9, CUX1, CYLC1, DAB2IP, DCC, DCDC1, DCHS1, DDX60L, DENND4A, DHX57, DHX9, DICER1, DIDO1, DIP2C, DMBT1, DMD, DMXL1, DNAH1, DNAH10, DNAH17, DNAH2, DNAH3, DNAH5, DNAH7, DNAH8, DNAH9, DOCK10, DOCK2, DOCK8, DPP10, DSCAM, DSCAML1, DST, DTX3, DYNC1H1, DYNC2H1, DYSF, DZIP3, ECPAS, EEF1A1, EGFLAM, EGFR, ELAC2, EPB41L3, EPHA3, EPHA4, EPHB3, EPPK1, ERBB4, EVC2, EYS, FAM47A, FANCM, FASN, FAT1, FAT2, FAT3, FAT4, FBN1, FBN2, FBXL7, FCGBP, FER1L6, FGA, FLG, FLG2, FLNB, FLRT2, FLT4, FMN1, FMN2, FN1, FNDC1, FRAS1, FREM2, FSIP2, FSTL5, FYCO1, GABRG1, GCN1, GLI2, GLI3, GPR158, GPR179, GPRC6A, GPRIN1, GRIA1, GRIA2, GRIA4, GRIN1, GRM8, GRXCR1, HEATR5B, HECTD4, HECW2, HELZ, HERC1, HERC2, HFM1, HIP1, HIPK3, HMCN1, HNF1A, HTT, HUWE1, HYDIN, ICE1, IGDCC3, IGDCC4, IGF1R, IGSF10, IGSF3, IGSF9B, IL1R1, IL21R, IL6ST, IPO7, IRS4, IRX1, IRX4, ITGAD, ITGB4, ITIH5, ITPR1, ITPR3, IVL, JAK1, JARID2, KANK1, KAT6B, KATNIP, KCNT1, KEAP1, KIAA0586, KIAA1210, KIAA1217, KIAA1549L, KIF19, KIF1B, KIF20B, KIF26B, KIT, KMT2A, KMT2B, KMT2C, KMT2D, KNDC1, KNTC1, KPRP, KTN1, LAMA1, LAMA2, LAMA3, LAMA5, LGSN, LMTK1, LRFN2, LRIT1, LRP1, LRP1B, LRP2, LRRC4, LRRC7, LRRIQ1, LRRK1, LRRK2, LTBP4, LY75, MACF1, MAGEL2, MAN2A1, MAP1B, MAP2, MAP3K4, MAST4, MCM7, MECOM, MED13L, MEGF8, MGA, MKI67, MLXIPL, MRC1, MRC2, MTMR7, MTOR, MUC16, MUC17, MUC2, MUC5B, MUC6, MXRA5, MYCBP2, MYH1, MYH14, MYH15, MYH4, MYH6, MYH7, MYO10, MYO18A, MYO18B, MYO1E, MYO3A, MYO6, MYO9B, MYT1, MYT1L, NAV3, NBAS, NBEA, NBEAL2, NCOR2, NEB, NF1, NFASC, NFE2L2, NHSL3, NLGN1, NLGN4X, NLRC3, NLRP12, NLRP2, NLRP7, NOS1, NOS3, NOTCH2, NOTCH3, NOTCH4, NPAP1, NPAS3, NRXN1, NRXN3, NTRK2, NTRK3, NUMA1, NUP133, NUP214, NYNRIN, OBSCN, OR2T4, OR51G1, OTOGL, PAK5, PATJ, PBX1, PCDH11Y, PCDH15, PCDH7, PCDH9, PCDHA12, PCDHA13, PCDHA5, PCDHA7, PCDHB16, PCLO, PCNT, PCNX2, PDE11A, PDE3A, PDPR, PDS5B, PDZRN3, PHF2, PIK3CA, PIKFYVE, PKD1L1, PKHD1, PKHD1L1, PLA2G4A, PLA2R1, PLCB1, PLCG1, PLEKHA5, PLEKHG3, PLEKHM1, PLXNA4, PLXNB2, POLQ, PPP1R3A, PRDM5, PREX1, PREX2, PRKCG, PRKDC, PRKG1, PRUNE2, PTEN, PTGER3, PTPN13, PTPN14, PTPRB, PTPRK, PTPRM, PTPRO, PTPRT, PTPRZ1, PXDN, PXDNL, RAI14, RANBP17, RANBP2, RASA1, RASAL2, RB1, RBL2, RECQL4, RELN, RESF1, REV3L, RFX7, RGS7, RIMS1, ROBO1, ROBO2, ROS1, RP1, RP1L1, RPS6KA3, RTL9, RUNX1T1, RYR1, RYR2, RYR3, SACS, SAGE1, SALL4, SCAF1, SCN1A, SDK1, SDK2, SEMA3D, SEMA3E, SEMA6D, SETD2, SETX, SEZ6L, SEZ6L2, SF3B1, SHANK1, SI, SLC22A8, SLC4A10, SLC4A3, SLC8A1, SLC9C1, SLCO5A1, SLCO6A1, SMARCA4, SMCHD1, SORCS1, SORCS3, SOX30, SPAG17, SPATA31A1, SPEG, SPEN, SPHKAP, SPTA1, SPTBN1, SPTBN2, SPTBN5, SRRM2, STAB1, STYXL2, SVEP1, SVIL, SYCP2, SYNE1, SYNE2, TACC2, TAF1L, TCF20, TDRD5, TDRD6, TECTA, TENM2, TENM3, TENM4, TEP1, TFAP2D, TG, THADA, THSD7B, TLE4, TLL1, TLN1, TLN2, TLR8, TMEM132D, TNN, TNPO1, TNR, TNXB, TOGARAM2, TP53, TP53BP2, TPO, TPTE, TRAK1, TRERF1, TRIP12, TRPA1, TRPC7, TRPM6, TRPM8, TRPS1, TSC1, TSC2, TTI2, TTN, TULP4, TUSC3, UBE4B, UBR4, UMODL1, UNC13C, UNC45B, UNC79, USF3, USH2A, USP19, USP34, UTP20, VAV3, VCAN, VPS13A, VPS13B, VPS13C, WDFY3, WDR36, WNK2, XIRP1, XIRP2, XPO6, ZBTB9, ZFC3H1, ZFHX3, ZFHX4, ZFPM2, ZFYVE26, ZNF135, ZNF208, ZNF227, ZNF318, ZNF462, ZNF518A, ZNF521, ZNF536, ZNF578, ZNF638, ZNF687, ZNF7, ZNF804A, ZNF804B, ZNF831, ZNF835, ZNF91, ZRANB3
